Gene lists read by software from the paper's tables and supplementary files (Rummagene). Names were converted to human gene symbols, whatever the organism studied; row order is not kept.

Genes (91): ABHD17C ANKRD49 ARRB2 ASL ATL2 ATP2C1 BCL2L13 BRAT1 C5orf22 CARS1 CASK CCN2 CCP110 CCS CDC14A CELF1 CHD2 CHM CNIH4 CNST COP1 CREM EIF4E EXT1 FAM221A FIBP FNTA FOXN2 GADD45B GGA3 GNAI1 GTF2A2 HNRNPUL1 INTS4 INTS6 IQCJ-SCHIP1 IRF3 KLHL9 MAP3K7 MCM4 MKLN1 NDUFA10 NLN OSBPL9 OXNAD1 PALS1 PANK1 PAPOLA PAPSS2 PCM1 PCOLCE2 PIGQ PLK4 POT1 PPP2R3B PRCP PRDM10 PRKAA1 PTK2 RAP1GDS1 RASA2 RICTOR RPF2 RPL21 RTKN SERAC1 SETD6 SGO2 SLC19A2 SLC25A23 SLC35A5 SMUG1 ST7 STC2 SUPT4H1 TAF1B TCEAL4 TCF3 TET2 TOR2A TRABD TRIM56 TRNP1 TTC27 VCPIP1 ZBTB21 ZC3H14 ZCCHC10 ZNF518A ZNF675 ZSCAN21
Column: acmi-7-01019-s002.xlsx-Supplementary_Table_S3a-Unnamed_1

Genes (78): ACSL1 APOBEC3B ARHGAP12 ATF2 ATP6V1C1 BCAP31 CANX CCDC12 CCPG1 CHD1L CPT2 EDEM2 EFCAB14 EPHB4 ERLEC1 EXD2 FANCM FEZ2 FLNB HDHD3 HDHD5 HNRNPU INTS11 IRAK1 LIFR LONP2 LPCAT2 LSM14A MAGED1 MATK MED16 MIIP MMS22L MRPS16 MTAP NDUFAF1 OPA1 ORMDL1 P3H4 PAX6 PCSK6 PHF14 POLR2J3 PPM1B PPP1R16A PREPL PRR5 PSD3 PSEN2 PSMF1 PUS7 RALB RBM4B RFWD3 RNF220 RPS6KA3 SETD7 SGK1 SHMT1 SLC47A1 SLC6A15 SPC24 ST7L STK38 TBC1D23 TBL1XR1 TEDC2 TFE3 TGFBR1 TMOD3 TROAP TTC7B TTC8 UQCC1 WDCP ZMYM6 ZNF148 ZNF280C
Column: acmi-7-01019-s002.xlsx-Supplementary_Table_S3b-Unnamed_1

Genes (55): AARS1 ACTB AMD1 ANXA2 ASNS CCDC47 CHERP CKMT1A CRABP2 CSNK1D DDB1 EEF1A2 EIF1 EIF4H FBLN1 FSCN1 G3BP1 GANAB GNL3 H1-10 HSP90B1 HSPA5 HSPB1 KPNA2 MAT2A MCM2 NDRG1 NUP62 NXF1 OAZ1 PFKP PGK1 PHGDH PLK1 PLS3 PMAIP1 PRKCSH PSAP PSAT1 PTPRF RAD23A RBM39 S100A11 SCAMP4 SCD SERPINF1 SHMT2 SLC7A5 SND1 SRSF3 TFRC TIMP2 TMBIM6 TMSB4X UBA1
Column: acmi-7-01019-s002.xlsx-Supplementary_Table_S4a-Unnamed_7

Genes (15): CSTB GRSF1 H2BC12 ID3 LRRFIP2 MFSD1 MT-CO1 MT-CO3 MT-CYB NME2 ODC1 RPL11 SAAL1 TAF1D TPT1
Column: acmi-7-01019-s002.xlsx-Supplementary_Table_S4b-Unnamed_7

Genes (12): ACTG1 FOXF2 GNAS H2BC12 HNRNPDL HYAL2 ID3 MTX1 RPL23 RPS27A RPSA UBE2T
Column: acmi-7-01019-s002.xlsx-Supplementary_Table_S5a-Unnamed_7

Genes (12): ACTG1 AMD1 EIF1 MRPS7 NDUFA11 OST4 PGK1 PHGDH SIX1 SRSF3 UBE2T ZBED5
Column: acmi-7-01019-s002.xlsx-Supplementary_Table_S5b-Unnamed_7

Genes (21): ACTG1 ARL8B ATP5MC3 C16orf95 COX6B1 CPOX FOXC1 GNAS HSPB1 JMJD4 LAP3 LY6E MAIP1 MCL1 MTX1 RPL27A SERPINB6 SIX1 SLC25A38 TM2D1 UBE2T
Column: acmi-7-01019-s002.xlsx-Supplementary_Table_S6a-Unnamed_1; acmi-7-01019-s002.xlsx-Supplementary_Table_S6a-Unnamed_2

Paper: PMC12451313
